Gene lists read by software from the paper's tables and supplementary files (Rummagene). Names were converted to human gene symbols, whatever the organism studied; row order is not kept.

Genes (6): CDK12 CDK13 CDK19 CDK7 CDK8 CDK9
Column: cancers-17-01554.nxml-Table_1-CDK_Name

Paper: PMC12071579
